Paper: PMC7641625
Gene lists read by software from the paper's tables and supplementary files (Rummagene). Names were converted to human gene symbols, whatever the organism studied; row order is not kept.

Column: fphar-11-586806.nxml--Gene_names
Caption: ABCB1 (P08183), leukotriene a-4 hydrolase (P09960), and haem oxygenase 1 (P09601) (Figure 7A and **Table 2**)  The key direct targets of PF in the treatment of cholestatic liver injuryMAP2K1MAPK1ILBPABCB1LTA4H
Genes (5): ABCB1, FABP6, LTA4H, MAP2K1, MAPK1
